Paper: PMC2829771
Gene lists read by software from the paper's tables and supplementary files (Rummagene). Names were converted to human gene symbols, whatever the organism studied; row order is not kept.

Column: JO2009-963209.nxml--Symbol
Caption: PAI-1 as the most highly upregulated transcript of the early gene set (Figure 2; **Table 1**)  Transcript levels for select Cancer Pathway genesANGPT1BRCA1CDK2CDKN1AIFNα1IFNβ1ITGα1ITGα2ITGβ1ITGβ3ITGβ5MMP1MMP9MTA1MTA2MTSS1PDGFBPLAUPLAURSERPINE1TGFβ1TGF-βR1THBS1TNFRSF10BTNFRSF25VEGFA
Genes (18): BRCA1, PLAU, THBS1, ANGPT1, PDGFB, SERPINE1, MTA2, CDKN1A, IFNA1, MTSS1, VEGFA, PLAUR, CDK2, TNFRSF25, MMP1, MTA1, TNFRSF10B, MMP9
